Gene lists read by software from the paper's tables and supplementary files (Rummagene). Names were converted to human gene symbols, whatever the organism studied; row order is not kept.

Genes (61): APC2, ASIP, BFSP1, C1QTNF4, CDH8, CEACAM16, CHERP, CLEC2L, CORO6, DIRAS1, DLX3, DNAH3, DUSP15, F12, FFAR4, FGF18, FIBCD1, FSTL4, FTCD, GHRH, GPX6, GRIN2D, GUCY2C, IGLON5, IRAK2, KCNAB3, KDM6B, KLHL35, L1CAM, LMTK3, LRRC37A, LRRN4, MMRN2, MROH6, NBPF8, NCF1, NOS3, OTP, PACSIN1, PLEKHG2, PPL, PRAM1, PRPH2, PRR12, RASL10A, RYR1, SLC37A2, SLC49A3, SPATA6L, SPSB4, SRRM3, SRRM4, TEX14, TIPE3, TMEM191B, TMPRSS9, TSKS, VARS1, VASN, VIPR2, ZFPM1
Column: 13072_2015_4_MOESM1_ESM.xlsx-Table_S5_Novel_gene_body_peaks-Description

Genes (216): ACTL8, ADCYAP1, ADGRG1, AKR1C1, ALPL, ANGPT4, ASNS, BDKRB2, BEX1, BNC1, BRDT, C12orf56, C14orf39, C17orf100, C17orf67, C6orf163, C6orf52, CAVIN1, CCDC159, CD68, CDC26, CDH7, CIART, CNKSR1, COPZ2, CPA4, CT45A5, CT55, CTSF, CXCL3, CYP17A1, CYP27B1, DAZL, DCDC2B, DDIT4, DDX25, DDX43, DHDH, DMRTA1, DNAJA1, DPM3, DPPA4, DUSP2, ECSCR, ELF3, ELOVL3, ERVMER34-1, ETV4, FAM124B, FAM181B, FAT3, FCRLA, FHL1, FMR1NB, FXYD3, GABRB3, GALNT14, GCK, GCSH, GLB1L3, GNB3, GPRC5A, H2AC6, H3C4, HES5, HEXIM2, HIPK2, HLA-DMB, HMGB3, HNMT, HOPX, HOXA1, HOXC12, HSPA1B, IAH1, IFI16, IL11, IL12RB2, IL13RA2, IL27RA, IRS4, IRX4, KCNA3, KCNJ4, KCNMB2, KCNQ2, KCTD8, KHDC1L, KLF9, KLHL24, KLRC3, KRABD2, KRT222, KSR1, LFNG, LHX8, LRRC32, LRRIQ3, M1AP, MAGEA3, MAGEB1, MAGEB6, MAGEC1, MAP1LC3A, MCF2, MDFI, MEOX1, MFNG, MSANTD1, MT1E, MUC1, MYPOP, NCCRP1, NEFH, NEFM, NIBAN1, NKAPL, NKX2-2, NOSTRIN, NOTCH1, NOTUM, NOX1, NPFFR2, NR5A1, NR5A2, NUDT18, OTUD6A, PAK3, PCOLCE2, PDE1B, PDE1C, PEG10, PFKFB4, PHGDH, PHLDA2, PHOSPHO1, PLAC8, PLCB3, PLCXD1, PLEC, PLEKHG6, PMS2, POLR2A, PRAME, PRDM12, PRRG2, PRSS50, RAI2, RBMXL2, REDIC1, RFPL4B, RHOXF1, RTBDN, S100A6, S1PR3, SAGE1, SDC4, SGMS2, SHISA3, SIK1, SLC34A2, SLC6A16, SLC7A7, SLC9A5, SLIT2, SOSTDC1, SOWAHB, SPANXC, SPANXN3, SPATA22, SPATA4, SPDYC, SPINT2, SRGN, SRPX, SSTR2, STK32B, STXBP6, TCF7L1, TDRD1, TEX11, TGFB1I1, THAP8, TKTL1, TMEM266, TMEM47, TMEM53, TMEM81, TMEM86B, TMEM92, TMSB4X, TOX, TPTE, TRIB3, TRIM43, TRPV2, TSPYL5, TUBA3C, TUBA3E, UBAP2, ULBP2, UPK1B, USP26, VCX2, XKR9, ZCCHC12, ZFP42, ZFPM1, ZNF154, ZNF280A, ZNF671, ZNF676, ZNF711, ZNF774, ZNF784, ZNF835
Column: 13072_2015_4_MOESM1_ESM.xlsx-Table_S6_Pathway_DE_genes-Genes_in_Gene_Set_K

Paper: PMC4372267
